Paper: PMC12731683
Gene lists read by software from the paper's tables and supplementary files (Rummagene). Names were converted to human gene symbols, whatever the organism studied; row order is not kept.

Column: cimb-47-00991.nxml-Table_1-Gene_Markers
Genes (10): BATF CD80 CD86 CPA3 GATA3 IFIT1 KIT RSAD2 STAT3 STAT6
